Paper: PMC11530953
Gene lists read by software from the paper's tables and supplementary files (Rummagene). Names were converted to human gene symbols, whatever the organism studied; row order is not kept.

Column: ofae620_supplementary_data.docx-9-Código_Secundario
Genes (8): SPINT2, SP2, SP3, SP1, DES, SPINT1, OXTR, PPP1CB
